Source: Rummagene, which extracts columns of genes from supplementary tables. Genes are given as human symbols even where the study used another organism, and not in the table's order.

Genes (43): CD177, ARPC1B, LST1, PGM1, GLYCTK, HMOX1, LATS2, SNX10, C6orf136, UPB1, MAEA, SPRING1, LTA4H, ADAM17, PAM, RETREG2, RIT1, ARHGAP26, PHKA2, BCORL1, CDC37, RIN3, ANKRD55, HADHB, SLC25A11, OCIAD2, GNG8, SIL1, DNAJB6, FHOD1, CEPT1, TMOD3, GPR183, APBB3, SMPDL3A, DLG4, PSMC1, ATPAF2, CCDC77, MARCO, NCKIPSD, CDC42EP3, ARHGAP9
Column: srep32976-s5.csv--Pneumonia
Caption: Supplementary Table S7

Genes (133): ZNF211, MTAP, LILRA1, RANBP3, DGAT2, MTMR11, RTL10, BLVRB, TSHZ2, KLHL3, NCOA5, PPP1R13L, ADGRE3, IKZF4, PRKRIP1, MAPKAPK3, LMNB2, CTDSP2, CCNQ, FUT4, CD200, DNAJA4, MTA2, MBP, ZFYVE21, DDRGK1, ZNF746, RSF1, SALL2, CENATAC, MLLT3, CCT5, EDF1, ATP6V1H, TRAF6, SLC16A7, ACIN1, CITED4, EBP, ATF7, UST, EPB41, SLC35B2, BAD, MRPS11, CEMIP2, ZNF615, POU2F2, TNFSF12, PSMD4, PPIB, PDCD7, TREML2, WNT10B, N4BP2, SLC17A7, TRIM10, STK36, REXO2, ZNF304, MECR, SLC9D1, SREBF2, TMEM138, ACAA1, NOL7, HSPH1, STX2, CBL, SYT17, SEC22C, ACAD8, PLEKHA1, KLF12, SGK1, IFT52, HELZ, YARS2, ALKBH1, LGALS4, GNA11, DFFB, IGF1R, RPS6KA1, ZNHIT3, NIBAN1, ZNF609, H2AJ, COX5B, TMCO6, ISG20, ASPSCR1, MBNL3, ZMAT3, SCRN2, ARMC6, RYBP, TESK2, MARK4, ZBTB9, CPSF3, RAB26, DACT1, PARK7, WDR48, DDX24, NUDT16L1, GPA33, COL6A1, IQGAP1, HDDC2, PSMB8, CIDEC, ATP6V1A, PWP2, RMP64, TTC31, NDUFB7, LSM4, KCNAB2, ZBTB47, NHLH1, NR1D2, CHST7, USE1, ZGPAT, PALS1, TPP2, SPRING1, PUS1, CHMP2A, C1orf159, ZNF74
Column: srep32976-s5.csv--obesity
Caption: Supplementary Table S7

Genes (117): PFKFB3, PSTPIP2, PLXNC1, APOL3, NCKAP1L, TBP, PSME2, CERK, C1QB, CUL1, QKI, EPB41L3, IL12RB1, PSMB9, HLA-DMB, AIM2, ZFP91, TMEM204, GTPBP2, PLAAT4, ECPAS, TGFB1I1, BTN3A2, TIAM2, SLC20A1, BCAS4, DPH5, VRK2, TJP2, YIPF1, TBC1D2B, LMNB1, USP32, ABCC5, CACNA2D3, GNA13, GLB1, GBP5, MYBPH, CACNA1E, LCP1, DDX18, MUC1, GBP2, MAP4K1, TAF4, RERE, GM2A, CPVL, MEFV, CASP1, TBC1D4, SOCS1, FAM8A1, EPDR1, HLA-F, DUSP3, CAMK2D, AFF1, LILRB4, SIPA1L1, PIK3IP1, TXNDC12, TAPBP, MFNG, ACOT7, IRF1, CD59, HBB, RBM23, LTA4H, PARP3, DTNBP1, TAP1, KCNJ15, ACTA2, RAB1B, PARP8, CYFIP1, BTN3A3, THEM4, SAP30, GCNT1, HLA-B, TIMM10, FUCA1, PSMB10, FBXL5, GRAMD1C, H2BC12, ALDH1A1, SH3GLB1, SLK, ZNF398, GABBR1, PLP2, SERPINA1, KLHL3, DMAC1, VAMP5, TCF25, HLA-DPB1, MSRB2, EZH2, TIFA, LARP1, BACH2, WDFY1, PHTF1, RFX5, SBNO2, SLC6A12, SMARCD3, IL4R, ATF5, STAT3, SNRNP70
Column: srep32976-s5.csv--TB
Caption: Supplementary Table S7

Genes (115): RNASE2, IL1R1, H2BC21, SKAP1, ALCAM, RTP4, AATF, AKTIP, NDUFV3, GCH1, RCC1L, EIF4G2, PSME1, NT5M, GALNS, CD9, ECHDC2, ADA2, CD2, CARD11, F13A1, GAK, H2AC11, ECHDC3, JCHAIN, SFXN1, IVNS1ABP, CDYL, DHX40, BEX3, PPM1K, LSM6, LRSAM1, SIN3A, LEPROT, CBX4, VCAN, CNDP2, IL23A, CD36, NTAN1, GDI2, TPM1, ZCCHC14, SRP68, PMP22, RING1, PPBP, CD93, FZD1, STAB1, PSMB8, WDR91, APPL2, H1-2, NAT10, DYNC1H1, EVL, BST1, ANPEP, SENP6, SPARC, S100A9, MRTFB, ZBP1, DNPEP, KDELR1, MKRN2, ZNF626, ZNF235, WDR54, SND1, SP110, ENDOD1, APOBEC3G, CD46, NOP2, ITGA2B, EHMT2, SNRPB, GNG11, BARD1, KARS1, YTHDF1, CPA3, DNAJA3, CRYL1, NFATC2IP, LIMS1, LANCL2, ST14, BCL2L12, BCL11B, MCOLN1, BRAF, POLR3K, PLAAT4, PPIL2, SLC12A6, PPM1G, NSUN3, NUP62, SLC9D1, TPST1, WIPI1, POLR1B, DSC2, NRG1, MZF1, PTBP2, EPAS1, KPNB1, PARP1, SNAP23, PRKAR2B
Column: srep32976-s5.csv--lungCancer
Caption: Supplementary Table S7

Genes (410): SAMD9, C9orf72, RAB24, LILRA5, ASAP1, SIPA1L2, ATG7, SLC22A4, CMTM5, TCN2, TPM1, CNIH4, MBOAT2, ACSS2, DYNLT1, MAP1LC3B, SIAH2, SLC9A8, MAP3K20, LMNB1, H2AC18, NFKBIZ, UBE2C, RIT1, CDKN2D, TNFAIP6, FAH, GMFG, MMP8, TYMS, ADAM9, BPI, PHTF1, SAMSN1, GAS6, ACSL4, TMUB2, OASL, FBXO6, CKAP4, SEPTIN4, TBC1D2, RRAGD, BST1, UBE2J1, TREML1, C1QB, SCYL2, SLC40A1, RAB13, IL1R2, PLIN3, SLC49A4, GAPDH, ALPK1, DRAM1, GP6, PGLYRP1, DPH3, TK2, EXOC6, TRIM21, PNKD, ELMOD2, DACH1, ACOT9, PLSCR1, SLPI, DDIT3, SLC16A6, IDH1, AZU1, ATP9A, ITGA2B, RALB, MILR1, VAMP5, TMEM165, PRTN3, IFI27, AQP10, F5, DNAJC5, YIPF1, BMX, SERPINB1, DNAJC3, ABCA1, H3C4, SAT1, KIF1B, OPLAH, ATP6V1D, OPRL1, C3AR1, MPO, LIMK2, CEACAM8, OSCAR, PIM3, CTSG, MFN2, AGTRAP, DEFA1B, HPSE, GYG1, CYSTM1, B4GALT5, S100A9, NLRC4, LYRM1, COQ2, PPP1R3D, CTSD, EIF4G3, MLKL, PFKFB2, DDIAS, GK, REM2, UPP1, GPR84, ANKRD22, CLEC4D, TMEM158, MICU1, MYBPC3, CYB5R3, ASAH1, GRN, MTHFD2, GPR137, H2BC5, SYTL4, STEAP4, ITGB3, CREB5, NAIP, BAMBI, BCL6, ELANE, BLVRA, RNASEL, RETN, SELP, MCTP1, TRIM25, MGAM, SRPK1, SORT1, CORO1C, GBA1, USP32, ASGR2, SNTB1, PADI4, SLK, NTNG2, SERPING1, C1QC, CEBPA, ACVR1B, TPM4, MXD3, TYMP, DSE, SH3GLB1, H1-2, HK3, RNF135, SULT1B1, CAPG, CKLF, CARD16, SUCNR1, RHOT1, CLIC1, SAP30, ABLIM3, CREG1, ATP8B4, DEFA3, MS4A4A, TP53I3, CARD19, H2AC20, MCEMP1, H2BC12, CASP4, GADD45B, H2BC21, CTSA, NRDC, OLR1, BAZ2B, TXN, CCNB2, DOK3, RNASE2, FBXL5, CD177, CACNA1E, DEFA1, MAFG, FFAR2, MMP9, ZNF438, RGL4, SP100, ANXA3, H2AC21, TFPI, ABCA13, CEACAM6, CDA, MYL6, HDAC4, TLR4, MUC1, RSAD2, AIM2, FAR2, SRGN, CALD1, KIAA0319L, TSPO, ATG3, MAPK14, FLVCR2, TLR2, KIF5B, JAK2, GPR141, LRRK2, SMARCD3, KLHL2, LACTB, LCN2, WDFY3, IL18RAP, LRRFIP2, SCAND1, CLEC5A, GSTO1, PSG3, GCLM, DHRS9, GNAI3, SLCO3A1, STOM, BEX3, TPST2, SEMA4A, DYSF, MRPL44, MMRN1, IFITM3, IFNGR2, CEACAM1, ZDHHC12, ARG1, ZSWIM6, ROPN1L, NUSAP1, CAMKK2, CASP1, EPG5, RAB32, CARS1, HSPA6, LHFPL2, H4C8, AKIRIN2, USB1, SQOR, ANKRD9, GADD45A, FCER1G, ELL2, MYD88, SAMD9L, PLOD2, NDUFAF3, APH1B, CPEB3, S100A8, ATOX1, FHL2, GRB10, ZDHHC19, TBK1, TOR1A, PIWIL4, MSRB1, C5, CLIC4, SRBD1, IRAK3, H4C4, H2AJ, IL18R1, DHRS12, BNIP2, MACIR, H2AC6, IFITM1, LTBR, CTDSPL, GADD45G, SLC26A8, FHIP2A, HTATIP2, CAV2, CDS2, VPS9D1, RHBDF2, ADM, MS4A6A, EGF, OLFM4, SCO2, TRIM22, PSTPIP2, NUP214, TADA3, ZNFX1, CETP, SIGLEC5, PGD, MYL9, IL1RN, LTB4R, FCGR1A, PROS1, ITFG1, ECHDC3, ZDHHC3, CHMP5, MIIP, PLBD1, NUDT16, XK, PARP9, IFI44, TNFSF10, FRMD3, AQP9, DEFA4, TGFB1I1, TSHZ3, COL17A1, DHRS7B, CLEC4A, HMGB2, CYB5R4, TLR8, S100A12, CR1, ITGAM, DUSP3, KLHDC8B, TDRD7, CYBB, CD58, FCAR, SMPDL3A, MSL3, TNFSF13B, IFI16, CCR1, LY96, MOSPD2, PSMD4, PLAUR, CLEC4E, DEDD, NOD2, C1RL, STX3, RAB31, CYBC1, LTF, WIPI1, CSTA, P2RX1, CD151, PDLIM7, ENTPD1, TIMP2, MTF1, TRAFD1, DDAH2, CA4, RAB27A, LGALS8, MSRB2, SLC22A15, WSB1, TLR5, PRKCD, METTL9, SPPL2A, TCN1, RNASE3, MTX1, HP, MT1G, KCNJ15, NBN, CAMP
Column: srep32976-s4.csv--up
Caption: Supplementary Table S6

Genes (616): TADA1, PCSK7, SYNJ2BP, S1PR1, LARS1, DBP, RPL4, EEF1B2, TSR2, HIBADH, ASXL1, ZBTB25, FLT3LG, SUN1, WDR82, ATP1A1, RPL10A, LPXN, GPD1L, LDLRAP1, GZMM, GTPBP8, GPR68, ANXA2R, HNRNPA0, NKTR, VMA21, CD7, SBF1, LTBP3, RPP21, FCRLA, LANCL1, NACA, SIDT1, CBLB, RPS28, GIMAP5, KRTCAP2, AIP, LAT, NXT1, UNG, ZNF573, CD79A, RPS3, MCM3AP, ZCCHC14, ANKRD46, HACD3, POLR1E, NUP88, ELP2, PRKCH, ITFG2, POLE3, ZBTB9, ZNF263, RPS4X, UBQLN4, PRF1, PHF10, PCNT, ROBO3, RUNX3, IL32, RPS5, ODF2, RNF216, ANAPC1, NUP210, ELP3, AKAP11, SEMA4F, CRY1, KIF5C, ITK, EIF3K, RBBP7, LDHB, ID3, RASGRP1, TSEN54, ANAPC16, BACH2, BMS1, RPL11, FAM162A, TOMM20, SLC5A6, MAGED1, XPO4, RASSF7, SLC41A3, SET, ECHDC2, FEZ1, HSP90AB1, EIF3F, DBNDD1, SYPL1, CACNA2D2, RPL5, EIF3E, GLOD4, TRRAP, CFAP410, LYRM7, DFFA, RORC, BUB3, HOPX, EPRS1, PPP3CC, ABCE1, GSPT2, KLRG1, CD1C, NCALD, GIMAP6, MAP3K4, ZNF329, TSPYL1, PLEKHB1, RPS23, SIN3A, TOMM22, RPL22, TCF7, TOMM70, CUTA, PRPF19, CERK, LRIG1, MLLT6, DROSHA, ZBTB40, NPRL2, NOP53, SKAP1, GCN1, STRBP, TLE5, DENND11, USP36, SH2D1A, UTP4, MRPS26, SPOCK2, U2AF1L4, DDX27, CCR7, BBS2, CCT7, ABHD14A, EXOSC10, EEIG1, RPSA, LRRN3, TRAF3IP3, GRAP, EXOSC2, PRPF4, TMEM138, CDK5RAP1, EIF4A2, CD96, NOL6, FN3KRP, MBLAC2, HLA-DOA, BOD1, SLAMF6, XRCC6, MCM3, RETREG1, MRPS6, SYTL2, CD247, IMP3, GEMIN4, AUTS2, LRATD2, CD27, CRIP2, DENND2D, TSHZ1, DHRS3, VEGFB, CCDC102A, PMPCA, PITPNC1, PELP1, ZBTB4, NOP2, ZFP82, SATB1, DGKA, APRT, ZNF565, ZNF30, HOOK1, NUP43, KLRB1, PPRC1, PRKRA, HSF2, TMEM106B, CEP41, HLA-DMB, HLA-DPB1, THEMIS, RPL15, TXLNA, AP3M2, SLC2A4RG, UFM1, ZNF792, CPSF4, HPCAL4, CARMIL2, ZNF831, IMPDH2, NUP160, TENT4A, TIMM22, BIN1, LCK, USP13, MOAP1, CD3G, OXNAD1, FAM117B, WDR59, NUCLEOLIN, NELL2, PHB1, SRRM1, GLS, PVRIG, ATP6V0E2, RPS16, NOA1, RAPGEF6, GOLGA8B, CD160, ADARB1, RAB11FIP3, SP4, PARP1, ATM, RPL13, RPL14, ESYT2, KHDC4, LY9, GRPEL2, THOC1, KLHL22, FCGBP, SLC7A6, EHBP1, EIF3D, REV1, FBXO21, RNMT, ZNF302, MPRIP, DPP4, RASA3, MDC1, NKRF, CFAP68, PLCG1, LCMT2, MRPS27, ZAP70, GTF3A, RTTN, EPHA1, RPL36, BUD23, JADE2, SHISAL2A, MMS19, ALG8, WDCP, RPL23A, RANGAP1, APEX1, SGSM2, CD3E, ITPR3, MRI1, ITPKB, TOP2B, RLIG1, SRP68, RNF4, DPH5, NDUFAF4, ARIH2, NR2C2AP, ETS1, FOXO1, POP5, FAM43A, NOSIP, PSMC5, FTSJ1, MPHOSPH10, TMEM243, PRKCA, THAP11, ZNF439, CD28, RSL1D1, NR3C2, PTPRCAP, ZNF256, GARRE1, CXXC5, TMEM181, TRIM32, TYSND1, UBE2D4, PAN2, PAXX, STAT4, SIGIRR, FAM171A1, ATP8B2, EIF2B1, IGIP, MRFAP1L1, DDX47, ZNF529, ATIC, EIF4B, ZNF275, DOCK9, BLK, TMX2, NFATC3, STK39, SKIC3, CYFIP2, BCL9L, UBASH3A, DSC1, CA5B, P2RY8, CD40LG, PPP1R2, ACACB, ABCB1, DOCK10, TXK, CD3D, CACNA2D3, RNF125, SRPRB, L3MBTL2, ZNF544, ILF3, RPL18, NMT2, SUN2, HSPA9, ZBTB20, ARHGEF18, POLR1C, MALT1, NSG1, TMEM209, BCL2, TRIB2, DNAJA3, BCL11B, SNX25, CD2, SLC38A1, MEF2D, SERTAD2, MAGEE1, MRPL9, TEX10, AXIN2, RTL10, RFTN1, EOMES, TRIM44, DNAJB1, ABHD15, SH2D1B, FCER1A, LAS1L, ZNF22, PRPS1, CD6, EP400, SESN1, USP24, LEPROTL1, MAP4K1, RIOX1, ZSCAN2, TTC4, RSAD1, ALDOC, DHX30, TTC27, ZNF512, FYN, MRM3, P2RY10, SMAD3, EEF2, HSPH1, URGCP, EXOSC6, OSGEPL1, CAMK2N1, TESPA1, MYC, GORASP2, FASN, ZMYND11, VPREB3, LEF1, DKC1, HVCN1, ZNF91, ATF7IP2, ARL4C, ZNF789, VIPR1, EIF3L, BCAS4, UBE2Q2, CRY2, RPA2, DNMT1, PPP1R13B, RPS19, IL27RA, GIMAP7, ABLIM1, CLEC2D, GNG7, MAN1C1, TMEM150A, ZNF331, GATA3, TMEM204, FCMR, RPLP1, PASK, TMEM203, PAFAH2, IL7R, THUMPD1, CD5, URI1, SIRPG, PPP1R16B, ZSCAN18, SLC4A7, EIF2S3, EEF1G, ACKR3, PFAS, SF3A3, MEX3C, RACK1, BANK1, MTRFR, ECI2, TRAPPC6A, DDX18, EIF3H, SPTAN1, MORC2, MXD4, TRAF5, PAQR8, PRAG1, ZBTB14, SIT1, BCL11A, FLNB, RPL3, ZNF395, AKR1B1, RTL6, TBC1D4, SAE1, EEF1A1, TRAF3IP2, KRT73, NOP56, SHMT2, SUMF2, DYRK2, PATJ, GTF3C2, RBM14, C2orf42, PABPC1, DPH2, ENOSF1, RPUSD2, TC2N, ASF1A, POGLUT1, NIPAL3, IL2RB, LBH, WDR54, FBL, BMI1, RPL7A, SF3B3, VSIG1, DIS3L, CARNS1, SNU13, CDC25B, CBX7, PABPC4, SARAF, NAT10, TMEM109, ST6GAL1, TTC3, ARL2BP, TRIM68, COX10, MFNG, RPL13A, PHC1, ZNF562, RECK, PRKCQ, SEPTIN6, LAX1, CXCR5, LIG1, YJU2B, EPHX2, RRP1B, PLEKHA1, ITGB7, CFAP20, RAI1, ZNF548, KLF12, KLHL3, TRIT1, GPR183, PLSCR3, PRPF8, GZMK, HSPA8, PEBP1, LIPT1, BCL9, WDR6, ZZZ3, AFF3, IARS1, C12orf57, EVL, SOX8, GPR18, SBK1, SLAMF1, COG2, NIBAN3, FBXO31, PYHIN1, LRPPRC, NCR3, SEPTIN9, PIK3IP1, LYAR, LPIN1, METAP1, SELENOM, RPL19, MTSS1, PKIA, RP9, PURA, FGF9, RBM4B, OSBPL10, GGA2, ESYT1, ASTE1, WDR75, BAG3, SDAD1, TNFRSF25, UXT, GOLGA8A, CARD11, CCND2, ZNF559, PJA1, DDX24, MATK, FNBP4, HMGN1, IL11RA, CHD6
Column: srep32976-s4.csv--down
Caption: Supplementary Table S6

Paper: PMC5011717
